Paper: PMC11530239 (part 2 of 3)
Gene lists read by software from the paper's tables and supplementary files (Rummagene). Names were converted to human gene symbols, whatever the organism studied; row order is not kept.

Column: elife-94811-supp1.xlsx-DCP1bKO_WT-Unnamed_8
Genes (1426): ABCA8, ABCB1, ABCC11, ABCC8, ABCD1, ABCE1, ABCG1, ABHD11, ABHD14B, ABHD6, ABRAXAS1, ABTB1, ACAD11, ACAP3, ACAT2, ACBD4, ACCS, ACE2, ACHE, ACOT11, ACOX2, ACSF2, ACTA2, ACY1, ADA, ADAM15, ADAMTS1, ADAMTS10, ADAMTS13, ADAMTS14, ADAMTS2, ADAMTS7, ADAMTSL4, ADCK5, ADCY5, ADCYAP1R1, ADGRB2, ADGRV1, ADSS1, AFTPH, AGAP4, AGAP5, AGAP9, AGRN, AHR, AK7, AK8, AK9, AKAP3, AKAP5, AKR1C2, AKR1C3, ALDH16A1, ALDH1A1, ALDH1A2, ALDH1L1, ALDH3B1, ALKBH6, ALKBH7, ALKBH8, ALOX15B, ALOX5, ALPK2, ALPL, ALS2CL, AMBN, AMHR2, AMOTL2, AMT, ANK1, ANKRD12, ANKRD16, ANKRD24, ANKRD34A, ANKRD40, ANO10, ANXA11, ANXA3, ANXA4, AOC2, AOC3, APBB3, APEH, APOBEC3G, APOL2, APOLD1, APRT, AQP4, ARC, ARFGEF3, ARHGAP33, ARHGAP4, ARHGDIG, ARHGEF19, ARL8B, ARRDC3, ARSG, ARSJ, ASAP3, ASDURF, ASGR1, ASL, ASMTL, ASPG, ASPHD1, ATF5, ATG16L1, ATMIN, ATP11B, ATP2A3, ATP2B3, ATP6V1G2, ATP8B3, B3GNT8, BACC1, BAIAP2L2, BAIAP3, BASP1, BAZ2B, BBC3, BBLN, BCAM, BCAS1, BCLAF1, BEAN1, BEGAIN, BEND5, BEST1, BEX5, BICDL2, BLVRB, BMAL1, BMP2, BMP3, BNC1, BNIP3, BORCS5, BPNT1, BRCC3, BRI3, BRI3BP, BRICD5, BRMS1L, BRPF3, BSN, BSPRY, C12orf60, C16orf86, C16orf95, C16orf96, C17orf107, C19orf81, C1D, C1GALT1C1, C1QL4, C1QTNF12, C1QTNF6, C1R, C1RL, C1orf167, C1orf53, C21orf140, C3, C4A, C4B, C4orf36, C5, C6orf141, CA3, CABCOCO1, CABLES1, CACHD1, CACNA1C, CACNA1H, CACNA1I, CADM2, CALCB, CALML6, CALY, CAMK2N2, CAND2, CAPN12, CAPN5, CAPN6, CAPS, CARD6, CARMIL2, CASP10, CASP8, CASS4, CBARP, CBLN1, CCAR1, CCDC112, CCDC14, CCDC181, CCDC191, CCDC61, CCDC66, CCDC69, CCDC71, CCDC74B, CCDC78, CCDC85B, CCDC88B, CCN3, CCNJL, CCR10, CD101, CD4, CD47, CD7, CD72, CDADC1, CDC26, CDH15, CDH2, CDH23, CDH24, CDH3, CDHR1, CDK10, CDO1, CDT1, CEACAM1, CELF5, CELSR3, CEP131, CEP19, CFAP221, CFAP251, CFD, CFI, CGB7, CHAC1, CHCHD1, CHCHD10, CHCHD5, CHCHD6, CHD5, CHKB, CHLSN, CHN1, CHORDC1, CHRD, CHRDL1, CHST6, CHST8, CHST9, CIB2, CILP2, CIRBP, CISH, CITED4, CLCN4, CLCNKB, CLDN1, CLDN23, CLDN5, CLDND2, CLEC11A, CLEC2D, CLGN, CLIC5, CLIP2, CLK1, CLMB, CLSTN3, CLYBL, CMTM8, CNN1, CNTF, CNTNAP2, COL13A1, COL18A1, COL23A1, COL26A1, COL3A1, COL6A2, COL6A6, COL9A2, COMMD4, COMMD6, COMP, COMTD1, COPS7A, CORO2B, CORO6, COX6B2, CPAMD8, CPPED1, CR2, CRAT, CREB3L4, CRELD1, CRHR1, CRIP2, CRISPLD1, CRMP1, CRTAP, CRY1, CSF3R, CSPG4, CTNNBIP1, CTRL, CTSS, CUEDC2, CUL3, CUL7, CWC22, CXCL12, CXCL16, CXCR2, CXCR4, CYP1B1, CYP4F22, CYP4X1, CYP51A1, CYS1, CYSRT1, D2HGDH, DAB1, DACT3, DALRD3, DCP1A, DCP1B, DDAH2, DDX11, DDX60, DEF6, DENND1C, DENND2A, DENND6A, DENND6B, DEPP1, DERA, DERL3, DGCR6, DGCR6L, DHCR7, DHDH, DHRS2, DIAPH2, DLX3, DMBX1, DMRT3, DNAI7, DNAJA1, DNAJA4, DNAJB1, DNAJC2, DNAJC25, DNAJC4, DNPEP, DOCK1, DOCK6, DOK3, DOK7, DPCD, DPH6, DPP7, DPYSL3, DPYSL4, DRC1, DTX3L, DTX4, DUSP15, DUSP2, DUSP6, DUSP9, DYNC2I2, DYRK3, DYSF, DZIP1L, EBF4, ECHDC2, ECI1, EDA2R, EDEM1, EEF1A2, EEF1AKMT2, EEF1B2, EEFSEC, EFCAB12, EFEMP2, EFL1, EFNA2, EGF, EGFL7, EGR1, EGR3, EHBP1L1, EIF3CL, ELFN2, EMID1, EML2, EML3, EML5, ENKD1, ENO2, ENPP2, ENPP4, EPCAM, EPHA8, EPHB1, EPHX2, EPHX4, EPPK1, ERICH5, ESAM, ESF1, ESRP2, ETFBKMT, ETHE1, ETNK2, ETNPPL, ETV5, F8A1, FA2H, FAAH2, FAAP100, FAM124A, FAM133B, FAM156B, FAM169A, FAM181B, FAM184A, FAM184B, FAM186B, FAM20C, FAM222A, FAM228B, FAM241A, FAM43B, FAM53A, FAM86B1, FANK1, FAR2, FBF1, FBLN2, FBN3, FBXL15, FBXL7, FBXL8, FBXO11, FBXO24, FBXO43, FBXW4, FCGR2A, FCHSD1, FCRLB, FDXR, FERMT1, FES, FGD5, FGF17, FGF8, FGFBP1, FGFR3, FGFR4, FGGY, FHAD1, FHIT, FIGNL2, FLT1, FLT3, FMN1, FNDC10, FOS, FOSB, FOXA1, FOXD4, FOXF1, FRMPD1, FRS3, FSTL1, FSTL3, FUNDC1, FUOM, FUT1, FUT9, FUZ, FXYD6, FZD10, FZD6, FZD8, G0S2, GAA, GABARAPL1, GABBR1, GABRD, GABRR2, GAL3ST1, GALC, GALNT12, GALNT3, GALNT8, GAMT, GAN, GAPDH, GAR1, GAREM2, GARIN1A, GAS6, GATC, GBP1, GCNA, GCNT2, GDE1, GDF10, GDF11, GEM, GFPT1, GFRA3, GGACT, GGT7, GJA1, GJA3, GJB2, GKAP1, GLI4, GLIS1, GLRB, GMIP, GNG4, GOLGA8N, GPATCH4, GPC2, GPC6, GPCPD1, GPR137C, GPR156, GPR37, GPR4, GPR50, GPR75, GPR85, GPSM3, GPX1, GRAMD1C, GRHL1, GRID1, GRIN3B, GRIP2, GSN, GSTK1, GSTO1, GSTO2, GSTP1, GTF2H4, GUCY1A1, GUK1, H1-10, H1-2, H2AJ, H3C6, HAPLN2, HAS3, HAUS4, HBQ1, HCFC2, HCLS1, HDAC10, HEMK1, HES4, HES5, HEXIM1, HHIP, HLA-A, HLA-DMA, HLA-DOA, HLA-DRA, HMCN2, HMG20B, HMGCS1, HMGN5, HMOX1, HMX1, HMX2, HNRNPA1L3, HNRNPH1, HNRNPR, HOGA1, HOOK1, HOXD4, HPGD, HPS6, HS6ST3, HSD17B8, HSF4, HSP90AA1, HSPA1A, HSPA4L, HSPG2, HSPH1, HTRA1, HTRA3, HYPK, ICAM5, ID1, ID3, IFFO1, IFI16, IFI27L2, IFI44L, IFIH1, IFIT2, IFT122, IGDCC3, IGFBP3, IGFBP5, IGFN1, IGSF10, IL12A, IL15RA, IL17RC, IL17RE, IMMP2L, IMPDH2, INAFM1, INAVA, ING4, INHA, INHBE, INPP5D, INSC, INSIG1, INSYN2B, IPCEF1, IQSEC3, IRF6, ITGA2B, ITGA9, ITIH4, ITIH5, ITIH6, IZUMO4, JAK3, JAKMIP2, JMJD6, KANK3, KBTBD8, KCNA1, KCNE4, KCNH3, KCNIP2, KCNJ14, KCNJ3, KCNMA1, KCNN1, KCNN4, KCNQ2, KCNT1, KCP, KDM6A, KIAA0408, KIAA0513, KIF12, KIF17, KIF1A, KIFC2, KLF15, KLF2, KLHL17, KLK8, KLLN, KNDC1, KPNA4, KREMEN2, KRT8, KRTAP19-1, KSR2, LAMA1, LAMB2, LAMC3, LAMP3, LCAT, LCLAT1, LDHD, LGALS1, LHPP, LHX4, LIG1, LIMD2, LIME1, LIMS2, LIN7B, LINGO3, LIPG, LMNTD2, LMO3, LONRF2, LOXL1, LOXL2, LOXL4, LRCH2, LRIF1, LRP2, LRRC20, LRRC23, LRRC27, LRRC4, LRRC56, LRRC66, LRRC75B, LRRK1, LRRK2, LRTM3, LTBP4, LTK, LTV1, LUM, LURAP1L, LYAR, LYRM9, MACO1, MACROD1, MAFB, MAGEA11, MAL2, MAMDC4, MAN2C1, MAP2K2, MAP3K6, MAP3K8, MAP4K1, MAPK11, MAPK12, MAPK13, MAPK15, MAPK8IP2, MARVELD1, MATK, MBOAT1, MCRIP1, MDK, MECR, MED12L, MED17, MEGF6, MEIOSIN, MELTF, MEOX1, METRN, METTL27, MFAP4, MFNG, MFSD2A, MFSD6, MGAT4A, MICAL1, MICALL2, MIER3, MIF, MINAR1, MLC1, MLF2, MMP2, MMP23B, MMS19, MORC3, MORF4L1, MOSPD3, MPHOSPH10, MPHOSPH8, MPND, MPZL2, MPZL3, MRAS, MRC2, MROH7, MRPL51, MSRB2, MSS51, MST1, MST1R, MTCL3, MTMR11, MTRF1L, MTUS1, MTUS2, MUC19, MUC5B, MVP, MXD1, MXD3, MYD88, MYH14, MYH3, MYL5, MYLK, MYO15A, MYO15B, MYOD1, MYOM2, MYOM3, MYOZ1, NAA80, NACAD, NADSYN1, NAP1L3, NAPRT, NBDY, NCALD, NCAPD2, NCKAP1L, NCKAP5, NCOA5, NCOA7, NDUFAF3, NDUFAF5, NDUFB4, NDUFC2-KCTD14, NEB, NECAB1, NECAB2, NECAB3, NEFH, NENF, NES, NEURL1, NFAM1, NFATC4, NFE2L2, NFKB2, NFKBIL1, NIBAN1, NIPA1, NISCH, NKX2-8, NLGN2, NLRP1, NMI, NMNAT3, NMUR1, NOD1, NOL3, NOL8, NOP14, NOP53, NOTCH3, NOXA1, NPAS1, NPB, NPC2, NPHP3, NPM3, NPR1, NPTX1, NPY1R, NPY5R, NR2E1, NR5A2, NRBP2, NSMCE4A, NT5M, NTRK1, NUCB2, NUDT18, NUPR1, NXF3, NYAP1, OCA2, OCLN, OGDHL, OGFOD3, OLFM2, OLFML2B, OPRD1, OPRL1, OR7C1, ORAI3, OS9, OSBPL7, OSTN, OTOG, OTUD1, OTX2, OXGR1, P2RX2, P2RY1, P2RY11, P3H3, PADI3, PAF1, PALD1, PALM, PALM3, PALMD, PANX2, PAOX, PAPLN, PAPSS2, PARM1, PARP9, PATL1, PBLD, PCBP4, PCCB, PCDHB15, PCDHB2, PCOLCE, PCSK1N, PCSK4, PCYOX1L, PDCD10, PDE4DIP, PDIA2, PDK1, PDLIM2, PDLIM4, PDP2, PDZD4, PDZD7, PEX11G, PEX16, PEX39, PEX5L, PFKFB4, PFKL, PGAP3, PGBD2, PGGHG, PHB2, PHC1, PHLDB2, PHYH, PIANP, PIDD1, PIK3R3, PIK3R5, PIP5KL1, PIR, PITX3, PKIA, PKP2, PLA2G6, PLCD1, PLCD4, PLD2, PLEKHA7, PLEKHG5, PLEKHN1, PLGRKT, PLK3, PLK5, PLPPR3, PLPPR4, PLSCR3, PLTP, PLXND1, PMF1-BGLAP, PNCK, PNPLA3, PNPLA4, PODXL, PODXL2, POLD2, POLD4, POLL, POMC, POU3F1, POU3F2, PPARGC1A, PPDPF, PPEF1, PPFIA2, PPFIA4, PPFIBP1, PPIG, PPL, PPM1J, PPM1N, PPOX, PPP1R13L, PPP1R35, PPP2R2A, PPP2R3B, PRKCB, PRKG1, PRKG2, PRKN, PRODH, PROX1, PRR15, PRR29, PRR35, PRR7, PRRT2, PRSS23, PRSS53, PRUNE2, PRX, PSD, PSD4, PSPN, PTAFR, PTCHD1, PTGER2, PTGES, PTH1R, PTP4A1, PTP4A3, PTPN23, PTPN5, PTPRM, PTRH1, PXYLP1, PYCARD, PYROXD2, QPCT, RAB37, RAB3IP, RAB40A, RAB43, RAB9B, RABL3, RAC2, RAC3, RAET1G, RAP1B, RAP2B, RASA4B, RASGEF1A, RASGEF1B, RASGRF2, RASGRP1, RASSF4, RBBP8, RBFOX3, RBKS, RBM47, RDH11, RDH12, RENBP, RETREG1, REX1BD, REXO5, RFTN1, RFX6, RGL2, RGPD3, RGS10, RGS11, RHBDF1, RHCE, RHOB, RNF157, RNF31, RNF6, RNFT2, ROBO3, RPAP3, RPL13, RPL13A, RPL14, RPL15, RPL18A, RPL24, RPL27, RPL29, RPL3, RPL32, RPL37, RPL39, RPLP0, RPLP1, RPLP2, RPRM, RPRML, RPS10, RPS12, RPS16, RPS19, RPS20, RPS21, RPS29, RRAS, RTL8C, RTN2, RTN4RL1, RYR2, S100A16, S1PR3, SACK1B, SAFB2, SAMD11, SAMD12, SAMD9, SAMD9L, SAMHD1, SAPCD1, SARDH, SAXO5, SCARF2, SCART1, SCG3, SCN5A, SCN9A, SCUBE1, SDC1, SDHAF4, SDSL, SEC24D, SEC31B, SEC62, SELENOH, SELENOM, SELENOP, SELENOS, SELENOT, SELENOW, SEMA3B, SEMA4A, SEMA4G, SEMA5B, SENP7, SEPTIN1, SEPTIN5, SERTM1, SEZ6L2, SFR1, SFXN3, SGCE, SGPP2, SH3BP1, SH3YL1, SHC2, SHKBP1, SHLD3, SHROOM2, SIAH2, SIGLEC10, SIM1, SLAIN1, SLC12A4, SLC12A9, SLC16A5, SLC16A6, SLC16A9, SLC17A9, SLC1A3, SLC1A4, SLC22A31, SLC25A21, SLC25A28, SLC25A29, SLC25A39, SLC25A4, SLC25A45, SLC27A1, SLC27A2, SLC29A4, SLC2A3, SLC2A4, SLC2A4RG, SLC30A10, SLC30A3, SLC30A4, SLC37A4, SLC38A1, SLC41A3, SLC43A2, SLC4A10, SLC66A3, SLC67A1, SLC67A2, SLC68A1, SLC6A1, SLC6A11, SLC6A16, SLC6A9, SLC7A8, SLC8A1, SLC8A2, SLC9A2, SLCO2A1, SLCO4C1, SLFNL1, SLITRK3, SLTM, SMCHD1, SNAI2, SNCB, SNPH, SNTA1, SNTB1, SNX19, SOCS5, SORBS3, SORCS2, SORT1, SOWAHD, SP100, SP110, SP140L, SPACA9, SPAG1, SPAG17, SPAG4, SPARC, SPATA20, SPDYC, SPEG, SPICE1, SPINK5, SPOCD1, SPPL2B, SPRED3, SPSB4, SRGN, SRP19, SRRM3, SSB, SSBP4, SSH3, SSPN, ST3GAL3, ST3GAL6, ST7, STAC2, STARD8, STING1, STMN3, STMND1, STXBP5, STXBP6, STYXL1, SULT1A4, SULT1C2, SULT2B1, SUMF2, SUPT3H, SUSD4, SUZ12, SV2A, SYN2, SYNCRIP, SYNE4, SYNPO, SYT17, SYT5, SYT9, SYTL1, SYTL5, TAS2R14, TASOR, TBC1D2, TBCB, TBCE, TBK1, TCEA2, TCIRG1, TCTN3, TDG, TDO2, TELO2, TENM2, TEX15, TEX261, TFRC, THBS3, THSD4, TIMP1, TJP1, TKFC, TM7SF3, TMA7, TMC5, TMC6, TMED5, TMEFF2, TMEM132B, TMEM134, TMEM160, TMEM219, TMEM256, TMEM258, TMEM35A, TMEM42, TMEM54, TMEM59L, TMEM74, TMEM74B, TMEM8B, TMIE, TMPRSS13, TMX4, TNC, TNFRSF10C, TNFRSF13C, TNFRSF1B, TNFRSF25, TNNC1, TNS3, TOB1, TOP1, TPM2, TPRA1, TRABD2B, TRADD, TRAF1, TRAPPC6A, TRDMT1, TRIM34, TRIM58, TRIM66, TRPC1, TRPM4, TRPV4, TRPV6, TSKS, TSLIG3C, TSNAXIP1, TSPAN11, TSPO, TSPYL2, TSSK6, TTLL3, TTYH2, TXNL1, TXNRD3, TYW3, UBA3, UBA52, UBE2L6, UBE2QL1, UBE4A, UBXN11, UBXN2B, UGT2B4, ULBP1, ULK4, UNC5A, UPK3BL1, UPK3BL2, UQCRHL, URAD, USH1C, USP43, USP44, USP5, USP53, UTS2R, VAMP1, VGF, VIM, VPS37D, VPS51, VSTM2L, VWA1, VWA5A, WAS, WDR31, WDR90, WNK4, WNT3A, WNT5B, WSCD1, WTIP, XKR5, XKR7, XPNPEP1, XPOT, YBX3, YPEL3, ZBBX, ZBTB35, ZCCHC12, ZDHHC11, ZDHHC12, ZDHHC22, ZFHX2, ZFP91, ZFPM1, ZFR, ZHX1, ZKSCAN1, ZMAT1, ZMPSTE24, ZNF112, ZNF136, ZNF19, ZNF20, ZNF227, ZNF234, ZNF235, ZNF276, ZNF329, ZNF331, ZNF35, ZNF385C, ZNF396, ZNF433, ZNF44, ZNF440, ZNF441, ZNF480, ZNF501, ZNF510, ZNF517, ZNF525, ZNF540, ZNF552, ZNF567, ZNF570, ZNF579, ZNF581, ZNF587B, ZNF605, ZNF627, ZNF644, ZNF664, ZNF681, ZNF721, ZNF726, ZNF775, ZNF785, ZNF799, ZNF804A, ZNF814, ZNF85, ZNF862, ZSCAN16, ZSCAN18, ZSCAN5A

Column: elife-94811-supp1.xlsx-DCP1abKO_WT-Unnamed_7
Genes (1961): AARD, ABCA10, ABCA2, ABCA3, ABCA7, ABCB4, ABCB6, ABCC10, ABCC4, ABCF2, ABCG1, ABCG2, ABCG4, ABCG8, ABHD13, ABHD15, ABHD16A, ABI3BP, ABLIM3, ABRACL, ABT1, ACAP3, ACBD4, ACER2, ACHE, ACSF2, ACSL6, ACTL8, ACTRT3, ACVR1C, ADAM15, ADAM23, ADAMTS10, ADAMTS12, ADAMTS14, ADAMTS20, ADAMTS7, ADAT3, ADGRA2, ADGRB2, ADGRE2, ADGRL3, ADI1, ADM, ADM2, ADM5, ADNP, ADORA2A, ADPRM, ADRA1B, ADRB1, ADRB2, AFAP1L2, AFF2, AFF3, AFG2B, AGAP2, AGBL3, AGMAT, AGRN, AHDC1, AHNAK2, AIFM2, AJUBA, AK9, AKAP3, AKNA, AKR1C1, AKR1C2, AKR1C3, ALAD, ALDH16A1, ALDH1L1, ALDH1L2, ALDH3A1, ALG10, ALKAL1, ALKAL2, ALKBH3, ALPK2, ALS2CL, AMOTL2, AMY2B, ANGPTL2, ANK1, ANK2, ANKRD1, ANKRD11, ANKRD24, ANKRD34B, ANKRD63, ANO1, ANO2, ANTKMT, ANTXR2, ANXA1, AOC2, APC2, APEH, APLN, APOBEC3D, APOBEC3F, APOBEC3H, APOE, AR, ARB2A, ARG2, ARGLU1, ARHGAP11B, ARHGDIG, ARHGEF10, ARHGEF17, ARHGEF2, ARHGEF39, ARHGEF4, ARID5B, ARL14, ARL5A, ARL6IP5, ARMCX4, ARMCX5-GPRASP2, ARMH1, ARMH4, ARPC1B, ARSB, AS3MT, ASAH2, ASDURF, ASGR1, ASIC3, ASIC4, ASNS, ASPNAT, ASS1, ASTN1, ATF3, ATG9B, ATOH7, ATP13A2, ATP2B4, ATP5MC1, ATP6V1A, ATP6V1B2, ATP8A2, ATR, B3GALT1, B3GALT6, B4GALNT1, B4GALT6, B4GAT1, BAALC, BAAT, BACH2, BAHCC1, BAHD1, BAMBI, BARX2, BASP1, BATF2, BAX, BCHE, BCL11B, BCL2, BCL6, BCLAF1, BDH1, BDKRB2, BDNF, BEAN1, BEND4, BEND5, BEST1, BEX5, BHLHE40, BICD2, BICDL1, BICRAL, BIVM, BLK, BLOC1S4, BLTP3A, BMAL1, BMAL2, BMP1, BMP6, BMPER, BNC1, BNIP3L, BORCS6, BORCS8-MEF2B, BRAF, BRINP2, BRINP3, BRME1, BRPF3, BSN, BST2, BTG1, BUD31, C10orf143, C10orf95, C11orf96, C17orf58, C18orf21, C19orf38, C1QTNF4, C1QTNF5, C1QTNF6, C1R, C1orf162, C1orf226, C1orf54, C2, C20orf204, C2CD4C, C2orf69, C2orf92, C3orf80, C4A, C5, C5AR1, C5orf34, C6orf163, C8orf48, C8orf58, CA12, CA14, CA2, CA8, CAB39L, CABCOCO1, CACNA1B, CACNA1C, CACNA1G, CACNA2D2, CACNG6, CACNG8, CADM2, CALCOCO2, CALM1, CAMK1G, CAMKK1, CAMKV, CAPN10, CAPN15, CAPN3, CAPN6, CARNMT1, CARS1, CASP10, CASS4, CASTOR2, CAVIN1, CBR4, CBX2, CBX6, CC2D2A, CCDC102A, CCDC112, CCDC122, CCDC146, CCDC169, CCDC171, CCDC177, CCDC191, CCDC25, CCDC28A, CCDC50, CCDC61, CCDC68, CCDC78, CCDC80, CCDC85A, CCDC85B, CCDC85C, CCER2, CCN1, CCN3, CCNB1IP1, CCNO, CCR10, CD24, CD68, CD7, CD70, CD72, CDA, CDADC1, CDC14A, CDC42BPG, CDC42EP1, CDH10, CDH12, CDH4, CDK3, CDK5R1, CDKL3, CDKN2AIP, CDNF, CDO1, CDRT4, CDYL, CDYL2, CEACAM19, CEBPA, CEBPB, CEBPD, CEBPG, CECR2, CEL, CELF2, CELSR2, CELSR3, CEP170B, CEP95, CFAP43, CFAP46, CFLAR, CGA, CGN, CGRRF1, CHAC1, CHAC2, CHD2, CHDH, CHERP, CHGB, CHIC2, CHMP4C, CHMP7, CHPF, CHRDL1, CHRDL2, CHRM3, CHRM4, CHST2, CHST4, CHTF18, CIART, CILP2, CIRSR, CISH, CITED1, CKMT1A, CKMT1B, CLCN4, CLDN10, CLEC11A, CLEC2D, CLIC2, CLIC4, CLIP1, CLN8, CLP1, CLSTN2, CLTRN, CLUH, CLVS2, CMTM6, CNIH3, CNOT4, CNOT7, CNPY1, CNTN1, CNTNAP2, CNTRL, COA8, COL12A1, COL13A1, COL16A1, COL18A1, COL23A1, COL2A1, COL3A1, COL4A1, COL4A2, COL5A1, COL7A1, COLEC11, COLQ, COMMD3-BMI1, COMMD8, COMT, COMTD1, COPS8, CORO1A, CORO6, COX16, COX19, COXFA4L2, CPEB1, CPED1, CPQ, CPS1, CPZ, CRACDL, CRACR2B, CRCP, CREB3L2, CREB5, CREBBP, CREG2, CRISPLD1, CRLF1, CRTAC1, CRTC3, CRYAB, CSAG2, CSRP2, CTF1, CTH, CTIF, CTNNB1, CTSB, CTSZ, CTXN1, CUL1, CX3CL1, CX3CR1, CXADR, CXCL12, CXCL8, CXCR4, CXXC5, CYB561D2, CYBRD1, CYP26A1, CYP26B1, CYP27C1, CYP2S1, CYREN, CYRIA, DAB2, DACT3, DAG1, DBH, DCAF10, DCAF5, DCP1A, DCTN6, DDAH2, DDIT3, DDIT4, DDIT4L, DDR2, DDX19B, DDX23, DDX59, DEGS2, DENND2A, DEPDC1B, DEPP1, DGKQ, DHCR24, DHRS3, DIAPH2, DIRAS3, DISP2, DKK3, DLC1, DLEC1, DLGAP3, DLK2, DLL1, DMRT3, DMRTA2, DMTN, DNAAF11, DNAH10, DNAH17, DNAI4, DNAJB2, DNAJB9, DNAJC18, DNAL4, DNER, DOCK5, DOCK8, DOCK9, DOK6, DPEP1, DPF3, DPY19L1, DPYSL3, DRC5, DRP2, DSC1, DTNBP1, DTX1, DTX3L, DUOX2, DUSP12, DUSP16, DUSP2, DUSP23, DYNC2I1, DYRK3, DZIP1, EBF4, EDA, EDA2R, EEIG2, EFEMP1, EFNA3, EFNA4, EFNB1, EFNB2, EGLN3, EGR1, EGR3, EID2, EIF1, EIF1B, EIF2B3, EIF4EBP1, EIF5A, ELFN2, ELMO3, ELP3, EMC10, EME2, EMILIN2, EML3, EML5, EML6, EMX1, ENDOG, ENG, ENO2, ENO4, ENPP2, ENTPD4, ENTREP1, EOMES, EPC2, EPHA10, EPHA3, EPHA6, EPHB6, EPHX2, EPPK1, EPSTI1, ERAP2, ERBB3, ERBB4, ERCC5, ERFE, ERI1, ERICH1, ERN1, ESPNL, ESRP2, ESRRA, ESRRB, ESX1, ETNK1, ETNPPL, ETV5, EVA1C, EXOC3L1, EXOSC6, EYA2, F12, F8, FA2H, FAAP100, FABP6, FADS2, FAM120C, FAM13B, FAM13C, FAM161B, FAM167A, FAM174B, FAM193A, FAM20C, FAM228B, FAM24B, FAM43B, FAM53B, FAM81A, FAM86B1, FAM86B2, FAS, FASN, FASTKD4, FAT3, FAXDC2, FBLIM1, FBLL1, FBN2, FBXL6, FBXL8, FBXO16, FBXO25, FBXO27, FBXO33, FBXO43, FBXO9, FDXR, FEM1A, FER1L5, FERMT1, FERMT2, FGD1, FGF21, FGFR3, FHOD1, FILIP1, FILIP1L, FKBP1C, FLRT2, FLT1, FLVCR1, FMC1-LUC7L2, FN3K, FNDC10, FNDC5, FOLR1, FOSL1, FOXA3, FOXB1, FOXC2, FOXD4, FOXJ2, FOXK1, FOXN2, FOXN4, FOXO4, FOXP2, FRAT1, FREM2, FRMD3, FRMD8, FRMPD2, FRMPD3, FSBP, FSCN1, FSTL1, FSTL4, FUT1, FYN, FZD8, FZD9, G0S2, G3BP1, GABARAPL1, GABPB2, GABRE, GAD2, GADD45A, GAL3ST1, GALNT14, GALNT18, GALNTL6, GAN, GANC, GARIN1A, GARS1, GAS1, GAS6, GASK1A, GASK1B, GATA3, GATA4, GATM, GCC1, GCH1, GCNT1, GCNT2, GDAP1, GDAP1L1, GDF10, GDF6, GDPD5, GEM, GEMIN4, GET1, GET1-SH3BGR, GFRA2, GFRA3, GGNBP2, GHR, GIPR, GJA3, GJB2, GJD3, GKAP1, GLA, GLB1, GLDC, GLDN, GLI1, GLS, GLS2, GLUL, GMDS, GMEB1, GNA15, GNG4, GNRH1, GOLGA6A, GOLGA7B, GOLPH3L, GOT1, GP6, GPC6, GPD1, GPD1L, GPR12, GPR180, GPR19, GPR3, GPR50, GPR85, GPRASP1, GPRIN1, GPT2, GPX1, GPX8, GRB10, GRIK3, GRIN3B, GRIP1, GRIP2, GRM4, GRM8, GSTO2, GTF2E2, GTF2IRD1, GUCA1B, GUCY1A1, GXYLT2, GYPC, H1-0, H1-10, H2AX, H3C6, HAGHL, HAPLN4, HAS2, HCLS1, HERPUD1, HES4, HES5, HES7, HEY2, HHEX, HHIP, HIC1, HIGD1A, HLA-DPA1, HLA-DPB1, HLA-DRA, HLA-DRB5, HMGCR, HMGCS1, HMOX1, HMX3, HNF4G, HNRNPL, HOXA5, HOXA6, HOXA9, HOXB5, HOXB6, HOXB9, HOXC13, HPGD, HPS6, HRK, HS6ST3, HSCB, HSF4, HSPA1A, HSPA2, HSPA6, HSPB8, HSPD1, HSPE1, HSPG2, HTD2, HTR2C, HTR7, HYAL2, ICA1L, ICAM4, ICAM5, ID1, IDE, IDI1, IDNK, IER5, IER5L, IFI16, IFI27L2, IFI30, IFI35, IFIH1, IFITM10, IFITM3, IFT46, IFT56, IGF2, IGFBP2, IGFBP3, IGFBP5, IGFBP7, IGIP, IGLON5, IGSF1, IGSF11, IGSF21, IGSF9, IGSF9B, IL17D, IL17RE, IMP3, INA, INAFM2, INCENP, INHBA, INHBC, INHBE, INKA2, INPP5D, INSC, INSM1, INTS1, INTS10, INTS12, INTS9, IPO5, IQCB1, IQSEC3, IRF2BP2, IRS2, IRX6, ISG20, ISL2, ISM1, ISYNA1, ITGA1, ITGA7, JADE2, JAG2, JAKMIP2, JDP2, JHY, JMJD1C, JRK, KAT7, KBTBD11, KBTBD6, KBTBD7, KCMF1, KCNA2, KCNC1, KCNC4, KCNE4, KCNG3, KCNH3, KCNJ12, KCNJ4, KCNK15, KCNQ1, KCTD12, KCTD15, KCTD7, KCTD9, KDM4A, KDM6B, KDM7A, KEL, KIAA0319, KIAA0408, KIAA1549, KIAA1586, KIF13B, KIF1A, KIF20A, KIF26A, KIF5C, KIZ, KLF11, KLF12, KLF14, KLF5, KLHDC7B, KLHL17, KLHL21, KLRG2, KMT5B, KPNA4, KRABD4, KRCC1, KREMEN2, KRT17, KRTAP19-1, KRTAP5-1, KTI12, LAMA1, LAMA4, LAMA5, LAMP3, LARP6, LARS2, LBR, LCA5L, LDAH, LDHD, LDLR, LDLRAD2, LENG9, LEPROTL1, LETM1, LFNG, LGALS1, LGALS3, LGALS3BP, LGI1, LGI4, LGR5, LGR6, LIF, LIG4, LIMCH1, LIMS2, LINGO3, LMCD1, LMO1, LMO4, LMOD1, LNP1, LOC107983987, LONRF1, LOXL1, LOXL2, LOXL4, LPCAT1, LPCAT4, LPL, LPXN, LRATD1, LRATD2, LRFN4, LRIG3, LRP1B, LRP2, LRP3, LRP4, LRRC10B, LRRC15, LRRC26, LRRC37A3, LRRC4, LRRC45, LRRC58, LRRC61, LRRC66, LRRC73, LRRC8D, LRRTM4, LRTM3, LSAMP, LSM2, LSMEM1, LSS, LST1, LUC7L2, LURAP1L, LXN, LY6G5C, LYPD6, LYPD6B, LYRM1, LYRM9, LZIC, MACO1, MAFB, MAGEA11, MAGEB2, MAGEB6, MAGEE1, MAGEH1, MAK16, MAL2, MAML2, MAN2B1, MANEA, MAOB, MAP2, MAP2K3, MAP2K5, MAP3K9, MAP6, MAPK13, MAPKAPK3, MARCHF1, MARCHF2, MARS2, MASP2, MCPH1, MCTS2, MDGA1, MDM2, MED10, MED11, MED12L, MED30, MED8, MEF2B, MEGF11, MEGF6, MEGF8, MEIOSIN, MEIS2, MEOX1, MESP2, METRN, METTL4, MEX3C, MFAP4, MFHAS1, MGAT3, MGAT5, MGST1, MICOS10, MIF4GD, MIPEP, MIS18BP1, MKI67, MKRN1, MLH3, MLLT11, MMD, MME, MMP14, MMP15, MMP23B, MN1, MND1, MNS1, MOB1A, MORN3, MPLKIP, MPZL3, MRI1, MRO, MROH1, MROH7, MRPL19, MRPL34, MRPS28, MRPS33, MRPS7, MSH6, MSMO1, MSX1, MT1X, MTFMT, MTHFD2, MTIF3, MTMR9, MTUS1, MTUS2, MUC20, MVP, MX1, MYBL1, MYC, MYD88, MYEOV, MYH15, MYH3, MYO3A, MYOD1, MYOM2, MYORG, NAAA, NACAD, NACC2, NAGLU, NALF2, NANOS1, NAP1L2, NAP1L3, NBEAL2, NBPF1, NCBP2AS2, NCKAP5, NCLN, NCOA7, NDC80, NDRG1, NDUFAB1, NDUFB3, NDUFB5, NECAB1, NECTIN1, NECTIN4, NEFL, NEIL2, NEK4, NELL1, NEURL1B, NEUROG2, NFASC, NFE2L2, NFIL3, NFKBIA, NFKBIL1, NFYC, NHLH2, NHSL1, NHSL2, NIBAN1, NICOL1, NIM1K, NINJ1, NIP7, NIPAL1, NKAIN1, NKTR, NKX1-2, NKX3-1, NLGN3, NLRC4, NMI, NMNAT1, NMU, NOG, NOP9, NOTCH1, NOTCH2NLA, NOTCH2NLB, NOTCH3, NPB, NPC1L1, NPIPA3, NPIPA7, NPIPB2, NPL, NPNT, NPPC, NPR3, NPTX1, NPTX2, NPTXR, NPY5R, NQO1, NR3C2, NRARP, NRG1, NRP1, NRXN3, NSRP1, NT5C3A, NT5DC2, NTHL1, NTN3, NTNG1, NTRK2, NTS, NUB1, NUDT4B, NUDT8, NUP210, NUPR1, NXF3, NXT2, NYAP1, OARD1, OAT, OBI1, ODAD2, ODAD4, OGT, OLIG1, OPN3, ORAI2, ORC5, OSCP1, OSR1, OSTM1, OTUD7A, OTX2, OVGP1, OXLD1, P2RY1, P2RY11, PACRG, PADI3, PAK3, PALD1, PAQR4, PAQR6, PAQR9, PARD3, PARP16, PARP9, PARVA, PAX1, PAX3, PAX5, PAX6, PBK, PBX3, PCCA, PCDH1, PCDH12, PCDH20, PCDHGA7, PCDHGA9, PCK1, PCK2, PCM1, PCNX3, PCSK1N, PCSK2, PCYT1B, PDCD4, PDE12, PDE1C, PDE3A, PDE3B, PDE4A, PDE4B, PDE4D, PDIA2, PDLIM2, PDX1, PDXP, PDZRN3, PEA15, PER2, PER3, PET100, PEX39, PFAS, PFDN4, PFKFB4, PGAM1, PGM2L1, PGP, PGR, PGRMC1, PHF21A, PHGDH, PHKB, PHLDA2, PHOSPHO1, PHOSPHO2, PHRF1, PIEZO1, PIF1, PIGW, PIGZ, PIK3R4, PILRA, PIM2, PIM3, PIMREG, PINX1, PIPOX, PITPNM1, PITX3, PKIA, PKIG, PKM, PLA2G4A, PLA2G4C, PLAC8, PLCD4, PLCL1, PLD5, PLEC, PLEKHA2, PLEKHA6, PLEKHF1, PLEKHG1, PLIN2, PLK3, PLP2, PLPP4, PLPP7, PLXNA4, PLXNB1, PLXND1, PMAIP1, PMEL, PMM1, PMPCA, PMVK, PNMA2, PNP, PNPLA4, PNPLA6, PNPO, POGLUT2, POLN, POLR1G, POLR2L, POLR3C, POLR3D, POLR3G, POMGNT2, POP1, POP5, POU3F1, POU3F2, POU6F1, PPARA, PPAT, PPCDC, PPEF1, PPFIA2, PPL, PPP1R15A, PPP1R3B, PPP1R3D, PPP1R3G, PPP2CB, PPP2R2A, PPP2R3C, PPP3CC, PRDM5, PRDX1, PRDX3, PRELID3A, PREX1, PRICKLE1, PRICKLE3, PRKACB, PRKAR1B, PRKX, PRMT6, PRNP, PROCR, PROK2, PROSER1, PROX2, PROZ, PRR35, PRRT2, PRRX1, PRSS23, PRSS35, PRSS8, PRXL2B, PSAT1, PSCA, PSD3, PSMA2, PSMB3, PSMC3IP, PSPH, PTAFR, PTCHD1, PTGFR, PTGIS, PTK2B, PTN, PTP4A1, PTPN12, PTPN13, PTPRF, PTPRM, PTPRN2, PTX3, PWWP3B, PXDC1, PYCR3, PYROXD1, QRFPR, QTMAN, R3HCC1, RAB15, RAB27B, RAB39A, RAB3C, RAB40A, RAB43, RABL6, RAD9B, RAP2A, RAPGEF3, RAPGEFL1, RASA4, RASAL1, RASGRF2, RASGRP2, RASGRP3, RBM12B, RBM15, RBM15B, RBM24, RBMS3, RBP1, RBPMS, RCAN1, RCN1, REC8, RECQL4, REELD1, REEP1, REEP4, RELB, RELL2, RENBP, REPS2, RET, RFK, RFT1, RFTN2, RGMB, RGS10, RGS4, RHOB, RHOBTB2, RHPN1, RIBC2, RILPL1, RIMBP2, RIN2, RINL, RIPK2, RIPPLY2, RNF122, RNF123, RNF175, RNF214, RNF32, RNF41, RNF43, ROR2, RORB, RP2, RP9, RPP25, RPP25L, RPRML, RPS27L, RPS6KA2, RSPH4A, RTEL1, RTL8B, RTN4RL1, RTN4RL2, RUBCNL, RUFY4, RUNX1T1, RXRG, RYR1, S100A16, S100A4, SALL4, SAMD12, SAMD5, SAMD9L, SAPCD1, SAPCD2, SARAF, SARDH, SARM1, SARS1, SAT1, SBF1, SCAND1, SCAP, SCARA3, SCARA5, SCD, SCD5, SCFD2, SCG5, SCN2A, SCN4A, SCN4B, SCN5A, SCO2, SCRIB, SCUBE1, SDC1, SDC2, SDF2L1, SEC14L2, SELENOP, SEMA3A, SEMA3B, SEMA3C, SEMA3F, SEMA6A, SENP6, SERF1A, SERPING1, SESN1, SESN2, SETBP1, SF3B5, SFXN1, SH2D3A, SH2D4A, SH2D5, SH3YL1, SHANK1, SHC2, SHH, SHISA4, SHLD3, SHPK, SHROOM2, SIAH2, SIK1, SIPA1L2, SIVA1, SKA1, SLC10A5, SLC13A4, SLC13A5, SLC16A1, SLC16A10, SLC16A4, SLC16A6, SLC16A7, SLC1A4, SLC24A4, SLC25A10, SLC25A37, SLC25A43, SLC26A1, SLC26A6, SLC27A2, SLC27A3, SLC27A4, SLC2A13, SLC2A4, SLC30A1, SLC30A3, SLC31A2, SLC33A2, SLC37A4, SLC38A2, SLC39A14, SLC3A2, SLC43A3, SLC44A2, SLC4A11, SLC4A7, SLC5A12, SLC61A1, SLC68A1, SLC6A11, SLC6A13, SLC6A15, SLC6A16, SLC6A6, SLC6A9, SLC7A1, SLC7A11, SLC7A3, SLC7A8, SLCO2A1, SLCO4A1, SLIT2, SLIT3, SLMAP, SLX4, SMAD1, SMAGP, SMC1B, SMG9, SMIM10L1, SMIM30, SMOC2, SMOX, SMPD3, SNCB, SNRNP35, SNX19, SNX22, SNX24, SNX32, SORBS2, SORBS3, SORCS1, SORCS2, SOSTDC1, SOWAHA, SOWAHD, SOX2, SOX21, SOX7, SP100, SP110, SP140L, SP8, SPACA9, SPAG16, SPAG17, SPATA18, SPCS3, SPECC1L, SPHK1, SPINK5, SPINT2, SPMIP4, SPOCK1, SPOCK2, SPRED3, SPRY2, SPRYD4, SPTBN2, SPTSSB, SQLE, SRGAP3, SRPX2, SRSF2, ST8SIA2, STARD4, STARD8, STAT4, STC1, STC2, STEAP2, STEAP3, STIMATE, STMN3, STMND1, STPG1, STPG3, STUM, STX11, STYK1, SUCLG2, SUGCT, SULT1C2, SULT1C4, SUSD4, SVEP1, SVIP, SWI5, SYCE2, SYCP2, SYF2, SYP, SYPL2, SYT11, SYT14, SYT2, SYT9, TADA2A, TAF6L, TAGLN, TAP1, TARS1, TAS2R4, TAS2R5, TBL3, TBXAS1, TCAF2, TCEAL3, TCEAL7, TCHP, TCIM, TEKT2, TELO2, TENM4, TENT5B, TENT5C, TES, TESMIN, TEX19, TEX22, TEX30, TFAP2A, TFPI, TFRC, TGDS, TGFA, THAP11, THBD, THBS3, THSD4, TIAM1, TIGD5, TIMM9, TIPARP, TKTL1, TLCD1, TLCD3B, TLCD4-RWDD3, TLK2, TLL1, TLL2, TM2D3, TM6SF2, TM9SF2, TMBIM1, TMC5, TMC6, TMCO6, TMEM100, TMEM102, TMEM121, TMEM130, TMEM132A, TMEM132E, TMEM145, TMEM14A, TMEM151B, TMEM154, TMEM158, TMEM160, TMEM268, TMEM35A, TMEM37, TMEM39B, TMEM74, TMEM92, TMIE, TMOD1, TMOD2, TMSB15B, TMT1A, TMTC1, TMTC4, TMX1, TNC, TNFRSF10C, TNFRSF10D, TNFRSF8, TNFRSF9, TNKS, TNNT1, TNXB, TOB1, TOGARAM2, TOX, TOX2, TP53I3, TPBGL, TPGS1, TPK1, TPP2, TPPP, TPPP3, TPST2, TRABD2B, TRERF1, TRIB3, TRIM17, TRIM24, TRIM28, TRIM29, TRIM32, TRIM35, TRIM39, TRIM46, TRIM68, TRIM73, TRIM74, TRIP10, TRMT10B, TRMT10C, TRMT9B, TRNT1, TRPA1, TRPV3, TSHZ2, TSHZ3, TSPAN11, TSPYL1, TTC13, TTC14, TTC17, TTC39A, TTLL1, TTLL2, TUBA4A, TUBB3, TUBB4B, TUBE1, TULP3, TUSC2, TUSC3, TWSG1, TXNIP, TXNL1, TXNL4B, TYRO3, TYSND1, U2AF2, UBA6, UBAP1, UBE2D1, UBE2N, UBOX5, UBXN8, UCHL1, UCP2, UFSP1, UFSP2, UGGT2, UGT3A2, UGT8, UHMK1, ULBP1, UNC5A, UNC80, UNCX, UNKL, UPP1, USE1, USP30, USP47, USP51, VAMP8, VAPB, VASH1, VAV1, VCP, VEGFA, VGLL3, VILL, VLDLR, VPS37A, VPS9D1, VRK2, VWA5A, VWA5B1, WAC, WBP4, WDR17, WDR31, WDR4, WDR81, WDR93, WDSUB1, WNK3, WNK4, WNT11, WNT6, WNT7B, WNT8B, WRN, WWC3, XBP1, XKR5, XPNPEP3, XRCC2, XXYLT1, YAE1, YARS1, YARS2, YJEFN3, YPEL1, YPEL2, YPEL5, ZBED3, ZBTB2, ZBTB3, ZBTB42, ZBTB45, ZC3H10, ZC3H12A, ZC3H8, ZCCHC12, ZCCHC8, ZCRB1, ZDHHC11, ZDHHC2, ZDHHC22, ZDHHC8, ZEB2, ZFAND2A, ZFAND3, ZFP2, ZFP28, ZFP64, ZFP69B, ZFPL1, ZFPM1, ZFYVE26, ZGLP1, ZMAT1, ZMAT3, ZMYM5, ZNF10, ZNF107, ZNF114, ZNF134, ZNF136, ZNF138, ZNF140, ZNF16, ZNF160, ZNF17, ZNF177, ZNF181, ZNF232, ZNF239, ZNF273, ZNF28, ZNF285, ZNF30, ZNF341, ZNF35, ZNF354A, ZNF362, ZNF383, ZNF385A, ZNF385C, ZNF391, ZNF404, ZNF416, ZNF425, ZNF429, ZNF44, ZNF461, ZNF467, ZNF490, ZNF501, ZNF521, ZNF525, ZNF532, ZNF543, ZNF548, ZNF552, ZNF566, ZNF568, ZNF569, ZNF570, ZNF574, ZNF585B, ZNF605, ZNF608, ZNF627, ZNF630, ZNF66, ZNF672, ZNF674, ZNF681, ZNF701, ZNF713, ZNF724, ZNF747, ZNF773, ZNF777, ZNF829, ZNF836, ZNF84, ZNF85, ZNF862, ZNF875, ZNF879, ZNF883, ZNF91, ZNHIT2, ZP3, ZYX
